Paper: PMC5138110
Source: Rummagene, which extracts columns of genes from supplementary tables. Genes are given as human symbols even where the study used another organism, and not in the table's order.

Column: v1.xml-Table_1-Genes
Genes (17): ACTB, CCL2, CSF2, CSF3, CXCL8, GAPDH, IL1B, IL6, IRF1, MYD88, NFKB1, NFKBIA, PTGS2, REL, RIPK2, TBK1, TLR1
